Paper: PMC9220854 (part 2 of 4)
Gene lists read by software from the paper's tables and supplementary files (Rummagene). Names were converted to human gene symbols, whatever the organism studied; row order is not kept.

Column: jciinsight-7-153045-s290.xlsx-EE_progenitor_cells-Neurog3-EGFP
Caption: Supplemental table 4
Genes (2397): A4GALT, AACS, ABCA5, ABCA7, ABCB9, ABCC1, ABCC12, ABCC4, ABCC5, ABCC8, ABCG1, ABHD15, ABHD8, ABI2, ACADSB, ACAP3, ACER2, ACLY, ACSL4, ACSL6, ACSS3, ACTL6B, ACTN1, ACTN3, ACVR2B, ACVRL1, ACYP2, ADAM23, ADAMTS10, ADAMTS17, ADAMTS5, ADCY1, ADCY2, ADCY8, ADGB, ADGRB2, ADGRF5, ADGRG1, ADGRG2, ADGRL1, ADGRL3, ADI1, ADORA2A, ADORA3, ADRB2, AEBP1, AFAP1, AFF4, AFP, AGAP3, AGBL5, AGO1, AGR3, AGTPBP1, AGTRAP, AGXT, AGXT2, AHI1, AIFM3, AIM2, AIRE, AK1, AKAP8L, AKNA, ALB, ALDH7A1, ALG2, ALK, ALKAL1, ALOX15, ALPL, AMBP, AMER1, AMER2, AMIGO1, AMIGO2, AMOTL2, AMPD2, AMT, AMZ2, ANG, ANGEL1, ANKRD12, ANKRD13B, ANKRD13D, ANKRD23, ANKRD24, ANKRD35, ANKRD39, ANKRD42, ANKRD44, ANKRD55, ANKRD6, ANKRD66, ANKS6, ANO8, ANXA5, ANXA6, AP1S2, AP3B2, AP3M2, APBA1, APBB1, APLN, APLP1, APOA5, APOBEC4, APPL1, APPL2, AQP9, ARB2A, ARC, ARF4, ARG1, ARHGAP22, ARHGAP23, ARHGAP24, ARHGAP33, ARHGAP35, ARHGAP44, ARHGEF15, ARHGEF28, ARHGEF38, ARHGEF40, ARHGEF9, ARID3A, ARID5B, ARL10, ARL13B, ARL14EP, ARL3, ARL4C, ARL6, ARMC9, ARMCX1, ARMCX2, ARMCX3, ARMCX4, ARNT2, ARRB2, ARRDC3, ARRDC4, ARVCF, ARX, ASAP1, ASAP3, ASB11, ASIC2, ASIC4, ASIC5, ASNS, ASPH, ASPHD1, ASS1, ASXL3, ATF6, ATG16L2, ATOSA, ATP11A, ATP13A2, ATP2A3, ATP2B4, ATP2C1, ATP2C2, ATP6V1B2, ATP6V1C2, ATP8A2, ATP8B2, ATXN10, AVPR1B, AZIN2, B3GALT5, B3GNT5, B3GNT8, B3GNT9, B4GALT2, B9D1, B9D2, BACE1, BAIAP2, BAIAP3, BAMBI, BAX, BBOF1, BBS1, BBS2, BBS4, BBS7, BBS9, BBX, BCAM, BCL6B, BCL7A, BCL9, BCO1, BDNF, BEND5, BEX1, BEX2, BEX3, BEX4, BHLHE23, BHLHE41, BICD1, BICDL1, BIVM, BLTP3A, BMAL2, BMF, BMI1, BMP6, BNIP3, BOC, BOK, BRAF, BRDT, BRMS1L, BRSK1, BRSK2, BTBD10, BTBD17, BTBD3, BTG2, BTG3, BTRC, C1GALT1, C1QA, C1QTNF4, C1QTNF6, C2CD2, C2CD4B, C2CD4C, CACHD1, CACNA1A, CACNA1B, CACNA1C, CACNA1D, CACNA1H, CACNA2D1, CACNB1, CACNB2, CACNB3, CACNG4, CADM4, CADPS, CALCOCO1, CAMK1, CAMK2B, CAMK2N1, CAMK2N2, CAMKK2, CAMSAP1, CAMTA1, CAPN10, CAPN2, CAPSL, CARMIL3, CARTPT, CASD1, CASR, CASS4, CATIP, CAV2, CBARP, CBFA2T2, CBFA2T3, CBFB, CBLB, CBLN3, CBX6, CC2D2A, CCDC126, CCDC136, CCDC148, CCDC149, CCDC154, CCDC157, CCDC159, CCDC160, CCDC170, CCDC184, CCDC24, CCDC28B, CCDC3, CCDC40, CCDC42, CCDC68, CCDC74A, CCDC8, CCDC85B, CCDC88A, CCDC92, CCK, CCN1, CCND3, CCP110, CCPG1, CCSER1, CD164, CD164L2, CD177, CD200, CD24, CD276, CD320, CD40, CD44, CD81, CD83, CD9, CDC42BPA, CDC42EP3, CDH24, CDH4, CDH9, CDHR3, CDK14, CDK5R1, CDK5R2, CDKL1, CDKL2, CDKL5, CDKN1A, CDKN1B, CDKN1C, CDON, CDR2L, CECR2, CELF2, CELF3, CELF6, CELSR1, CELSR2, CELSR3, CEMIP, CEP131, CEP135, CEP170, CEP290, CEP70, CEP78, CEP83, CEP97, CERKL, CERS5, CFAP20, CFAP210, CFAP36, CFAP43, CFAP44, CFAP69, CFP, CHD5, CHD6, CHD7, CHGA, CHGB, CHN1, CHODL, CHPF, CHRD, CHRM3, CHRM4, CHRNA3, CHRNB2, CHRNB4, CHST1, CHST11, CHST14, CHST15, CHST8, CIB2, CIBAR1, CIBAR2, CIDEA, CILK1, CIMAP1D, CIRBP, CITED1, CITED2, CKAP4, CLCN5, CLCN6, CLDN1, CLDN4, CLDN6, CLDN9, CLEC14A, CLIP1, CLIP3, CLN3, CLN6, CLSTN2, CLSTN3, CLTRN, CLVS1, CLXN, CMTM3, CMTM4, CNIH2, CNKSR2, CNKSR3, CNN3, CNOT6L, CNPY4, CNR1, CNTLN, CNTN5, CNTNAP2, CNTNAP4, COBLL1, COCH, COG1, COL11A2, COL17A1, COL25A1, COL27A1, COL6A5, COL8A1, COL9A1, COL9A2, CORO2B, CORO6, CPA2, CPAP, CPB2, CPE, CPEB1, CPLX1, CPLX2, CPM, CPN1, CPQ, CPT1C, CREB3L1, CREBL2, CREG2, CRELD1, CRHR2, CRIP2, CRMP1, CRP, CRTC1, CRY2, CRYBA2, CRYBB1, CRYBG3, CSDC2, CSF2RA, CSGALNACT1, CSNK1E, CSPG5, CSPP1, CSRNP2, CTHRC1, CTIF, CTNNA3, CTNNAL1, CTPS2, CTSE, CTSF, CTSL, CTXN1, CUEDC1, CUL3, CUL7, CUL9, CWH43, CXCR4, CXXC4, CXXC5, CYP20A1, CYP4B1, CYRIA, CYRIB, DACH1, DACH2, DACT1, DACT2, DAGLA, DAPK1, DBN1, DBNDD1, DCAF5, DCBLD1, DCBLD2, DCLK2, DCP1B, DDAH2, DDC, DDIT4, DDR1, DDX19B, DDX25, DENND2A, DENND5A, DESI1, DGKB, DGKE, DGKG, DHDH, DIP2B, DIP2C, DIRAS1, DIRAS2, DISP2, DLC1, DLG2, DLG4, DLG5, DLGAP2, DLGAP4, DLK1, DLL4, DMPK, DMWD, DMXL2, DNAAF19, DNAH11, DNAH9, DNAI3, DNAJA4, DNAJB2, DNAJB5, DNAJC10, DNAJC12, DNAJC18, DNAJC27, DNAL1, DNER, DNMT3A, DOC2B, DOCK4, DOCK6, DOCK9, DOK3, DOK7, DPEP2, DPH6, DPP6, DPP7, DPY19L3, DPYSL2, DPYSL3, DPYSL5, DRAXIN, DRC1, DRC4, DRC9, DRD4, DSCAML1, DST, DTD1, DTNB, DTX3, DUSP1, DUSP16, DUSP18, DUSP2, DUSP22, DUSP3, DUSP4, DVL2, DYNAP, DYNC2H1, DYNC2I2, DYNC2LI1, DYNLL1, DZANK1, DZIP3, EBF4, ECE1, EDNRA, EEIG2, EFCAB6, EFCAB7, EFCC1, EFHC1, EFHC2, EFNA2, EFS, EGFL7, EGFLAM, EGFR, EGR3, EGR4, EHBP1, EID1, EID2, EID2B, EIF1B, EIF2B3, EIF4E3, EIF4G3, ELAVL3, ELAVL4, ELK1, ELMOD1, ELN, ELOVL2, EMB, EML1, EML2, EML5, EML6, ENAH, ENC1, ENHO, ENPP2, ENPP4, ENTPD3, ENTREP2, ENTREP3, EPHA4, EPHA7, EPHB3, EPHX4, EPM2AIP1, EPN2, ERC1, ERICH1, ERICH5, ERLN, ESAM, ESPNL, ESYT1, ESYT3, ETNK1, ETNK2, ETS1, ETV1, ETV4, ETV5, EVA1B, EVC, EVI5L, EVL, EVPL, EXOG, EXTL2, F2, F5, FA2H, FABP3, FABP5, FADS3, FAH, FAIM, FAM110A, FAM117A, FAM131A, FAM163A, FAM167A, FAM171A1, FAM171A2, FAM174A, FAM174B, FAM184A, FAM204A, FAM20C, FAM216A, FAM217A, FAM219A, FAM221A, FAM222A, FAM227A, FAM43A, FAM89A, FAM89B, FANK1, FAR1, FAT4, FAXC, FBF1, FBLN2, FBXL16, FBXL17, FBXL2, FBXL4, FBXL7, FBXO10, FBXO17, FBXO2, FBXO21, FBXO32, FBXO44, FBXO9, FEM1B, FERMT2, FEV, FFAR1, FFAR2, FFAR3, FFAR4, FGD2, FGD6, FGF11, FGF14, FGFR1, FGFR2, FGFR3, FGFR4, FGGY, FHAD1, FHL2, FIBCD1, FILIP1, FJX1, FKBP14, FKBP1B, FKBP5, FKBP9, FKRP, FLOT2, FLRT1, FLYWCH2, FMN2, FMNL1, FMNL2, FMO1, FMO2, FMR1NB, FNDC1, FNDC3A, FNDC3B, FNDC4, FNIP2, FOXA1, FOXA2, FOXA3, FOXN3, FOXO6, FOXP4, FOXQ1, FRMD4A, FRS3, FRY, FRYL, FRZB, FSD1L, FST, FSTL1, FSTL4, FUT2, FUZ, FXYD2, FXYD3, FXYD6, FYTTD1, FZD1, FZD3, FZD6, GAA, GABARAPL1, GABBR1, GABPB1, GABRA1, GABRA2, GABRB2, GABRB3, GABRD, GABRE, GADD45A, GADD45G, GAL, GALNT11, GALNT12, GALNT13, GALNT18, GALR1, GALR3, GARNL3, GAST, GATM, GBA2, GBE1, GCC2, GCG, GCH1, GCK, GCLC, GCNT3, GDAP1, GDAP1L1, GDF11, GDF15, GDI1, GEM, GFOD1, GFRA1, GFRA3, GGA2, GGCX, GGN, GGT7, GHR, GHRL, GIGYF1, GIMAP8, GIP, GIPR, GJD2, GLB1L, GLB1L2, GLCCI1, GLDC, GLIS2, GLIS3, GLP1R, GLT8D1, GLT8D2, GLUL, GMPR, GNA12, GNAI1, GNAO1, GNAQ, GNAZ, GNB5, GNG10, GNG2, GNG4, GNL3L, GNPDA2, GNPTG, GOLGA7B, GOLIM4, GOLM2, GOPC, GPAT4, GPBAR1, GPC1, GPC2, GPER1, GPR119, GPR137B, GPR142, GPR153, GPR179, GPR22, GPR6, GPR75, GPR85, GPRASP1, GPRASP2, GPRASP3, GPRC5B, GPRC5C, GPRC6A, GPRIN1, GPSM1, GPT2, GPX3, GPX7, GRAMD1A, GRB14, GRID1, GRID2IP, GRIK4, GRIK5, GRIN2B, GRIN2C, GRK3, GRK5, GRM2, GRM4, GSDMA, GSDME, GSE1, GSPT1, GSPT2, GSTO2, GSTT1, GSTZ1, GTF2E2, GTF2F2, GTF2I, GXYLT2, GYG1, H1-10, H1-2, H1-3, H2AC25, H2BC13, HABP4, HACD1, HAGHL, HAP1, HCAR1, HCAR2, HCN1, HCN3, HCN4, HDAC6, HDAC7, HDC, HDGFL3, HDHD5, HEBP2, HEMK2, HEPACAM2, HES6, HHEX, HIBADH, HID1, HIP1, HK1, HK2, HMCES, HMGCR, HMGN2, HMGN3, HOMER3, HOMEZ, HOOK3, HOPX, HOXB2, HOXB3, HOXB4, HPCA, HPCAL1, HPN, HPX, HRH3, HS3ST3A1, HS3ST3B1, HS3ST6, HS6ST2, HSF2, HSF4, HSPA2, HSPA4L, HSPB1, HTR1D, HUNK, HUS1, HYCC1, IAPP, ICA1, ICA1L, ICOSLG, ID2, IDS, IER5L, IFFO1, IFT122, IFT38, IFT56, IFT57, IFT74, IFT80, IFT81, IGF1R, IGFBP2, IGFBP3, IGFBPL1, IGFN1, IGSF11, IGSF21, IGSF8, IKZF4, IL17D, IL17RE, IL18R1, IL18RAP, IL1R1, IL3RA, IL6R, ILDR1, ILF3, IMPDH1, INA, INAFM2, INHBB, INMT, INPP5J, INSM1, INSRR, INTS6L, INTU, IP6K3, IPPK, IQCB1, IQCE, IQSEC1, IRAK1BP1, IRF2BP1, IRS1, IRS4, ISG20, ISL1, ISYNA1, ITGA4, ITGA9, ITM2C, ITPR1, ITPR3, ITPRID2, JADE3, JAG2, JAGN1, JAM3, JAZF1, JPH4, KANK2, KANSL1L, KANTR, KATNAL1, KAZALD1, KBTBD7, KCNAB3, KCNB1, KCNB2, KCNC1, KCNC3, KCND1, KCNG2, KCNG3, KCNH1, KCNH2, KCNH3, KCNH6, KCNH8, KCNJ11, KCNJ2, KCNJ3, KCNJ5, KCNJ6, KCNK16, KCNK2, KCNMA1, KCNMB2, KCNT1, KCNV2, KCTD1, KCTD11, KCTD12, KCTD15, KCTD17, KCTD7, KDM1A, KDM4B, KDM7A, KHDRBS3, KIF12, KIF17, KIF19, KIF1A, KIF21A, KIF3A, KIF3C, KIF5C, KIF9, KIFAP3, KIRREL1, KIRREL2, KIT, KIZ, KL, KLB, KLC2, KLC3, KLF12, KLF2, KLHDC2, KLHDC8B, KLHL13, KLHL27, KLHL29, KLHL3, KLHL31, KLHL32, KLHL34, KLHL36, KLHL42, KLHL7, KLHL8, KRI1, KRT18, KRT7, KRT78, KRT83, KRT85, KRTAP17-1, KSR2, LAMA4, LAMA5, LAMC1, LAMC2, LANCL1, LANCL3, LBH, LCA5, LCORL, LDB1, LDLRAD3, LDLRAD4, LEFTY1, LGI3, LGI4, LHFPL1, LHFPL2, LHFPL4, LHFPL5, LHX1, LIMCH1, LIMD2, LIMK2, LIN7A, LINGO1, LINS1, LMAN2L, LMO1, LMO3, LMTK1, LMTK3, LMX1A, LMX1B, LONRF1, LPCAT1, LPCAT4, LPL, LRCH1, LRFN4, LRP11, LRP3, LRP8, LRPAP1, LRRC10B, LRRC24, LRRC42, LRRC49, LRRC73, LRRN1, LRRN2, LRRN3, LRRTM3, LTBP3, LTF, LTK, LXN, LY6S, LYNX1, LYPD1, LYPD6, LYPLAL1, LYRM9, LYSMD2, LYST, LYZL4, LZTS1, MACO1, MACROH2A2, MAD2L2, MADD, MAG, MAGED1, MAGED2, MAGEE1, MAGEH1, MAGI2, MAML3, MAMLD1, MAN1C1, MAN2A2, MANEAL, MAP10, MAP1A, MAP1B, MAP1LC3A, MAP1S, MAP2, MAP3K10, MAP3K12, MAP3K15, MAP4K2, MAP4K4, MAP4K5, MAP6, MAP9, MAPK11, MAPK14, MAPK15, MAPK4, MAPK7, MAPK8IP1, MAPK8IP2, MAPRE3, MAPT, MARCKS, MARCKSL1, MARK1, MAST1, MAST2, MAST3, MBD5, MBOAT2, MBOAT4, MBP, MC4R, MCF2L, MCRIP1, MCTP2, MDGA1, MDK, MECP2, MEGF11, MEGF6, MEGF9, MEIS3, METTL27, MEX3A, MEX3B, MEX3D, MFAP3L, MFHAS1, MFNG, MFSD6, MGLL, MICAL2, MICAL3, MICU3, MID1IP1, MILR1, MINDY4, MKS1, MLH3, MMD2, MMP14, MMP16, MMP20, MMP24, MNX1, MOAP1, MOK, MORN4, MOSPD2, MOXD1, MPHOSPH8, MPP2, MPV17L, MPZL1, MRAS, MREG, MRFAP1, MRGPRE, MSANTD3, MSH5, MSI1, MSI2, MSRB2, MSX1, MTCH1, MTCL1, MTCL2, MTCL3, MTERF4, MTHFD1L, MTHFD2, MTHFR, MTMR7, MTSS1, MTURN, MVB12B, MYCBP2, MYCL, MYEF2, MYH10, MYH7, MYL7, MYLIP, MYO16, MYO1B, MYO3A, MYO5A, MYOM2, MYPOP, MYRF, MYT1, MZF1, N4BP3, NACAD, NALCN, NALF1, NALF2, NANOS1, NAP1L3, NAP1L5, NAPB, NARS2, NAT14, NAV1, NAV2, NBAS, NBEA, NBEAL2, NCALD, NCAM2, NCF2, NCKAP5L, NCKIPSD, NCMAP, NCS1, NDN, NDRG1, NDRG4, NECAB2, NEDD4, NEFH, NEFL, NEFM, NEIL1, NEK1, NEK10, NEK5, NELL1, NELL2, NENF, NEO1, NETO1, NETO2, NEUROD1, NEUROD2, NEUROG3, NF1, NFASC, NFATC2, NFKBIE, NGFR, NHLH1, NHSL2, NICN1, NID1, NIM1K, NIN, NINL, NIPA1, NIPAL2, NIPAL3, NISCH, NKX2-2, NLGN2, NLK, NLRP10, NME5, NME9, NMT2, NNAT, NOD1, NOL3, NOL4, NOVA2, NOX4, NPAS4, NPDC1, NPHP1, NPHP4, NPR1, NPR2, NPTX1, NPTX2, NPY1R, NRBP2, NREP, NRG1, NRIP3, NRN1, NRP1, NRP2, NRXN2, NSMF, NSUN7, NT5C2, NT5C3B, NT5DC2, NT5DC3, NTN4, NTNG1, NTRK1, NTRK3, NTS, NUAK1, NUCB2, NUDT10, NUDT11, NUDT16L1, NUMBL, NUP210, NWD1, NXN, NXPH1, NXPH3, NYAP2, OAZ2, OBSCN, OCRL, ODAD3, ODAD4, ODF4, OGDHL, OGFRL1, OLFM1, OLFML2B, OLFML3, ONECUT3, OOEP, ORAI3, OSBPL1A, OSBPL2, OSBPL5, OSBPL8, OSTM1, OTUB2, OTULINL, OXR1, OXTR, P2RY4, P3H1, P3H3, P3H4, P4HA1, P4HTM, PABIR1, PABPC1L, PACC1, PACRG, PACS1, PACSIN1, PADI1, PADI2, PAK3, PAM, PAMR1, PAPPA2, PAPSS1, PAQR8, PARD3, PARD6G, PARM1, PARP1, PARP6, PARP8, PARVB, PATZ1, PAX1, PAX4, PAX6, PBX1, PBX3, PCBD1, PCBP3, PCBP4, PCDH8, PCDH9, PCDHB14, PCDHB16, PCDHB4, PCDHB7, PCDHB8, PCDHGA1, PCDHGA10, PCDHGA11, PCDHGA12, PCDHGA2, PCDHGA3, PCDHGA4, PCDHGA5, PCDHGA6, PCDHGA7, PCDHGA8, PCDHGA9, PCDHGB1, PCDHGB2, PCDHGB4, PCDHGB5, PCDHGB6, PCDHGB7, PCDHGC3, PCDHGC4, PCED1B, PCGF1, PCGF2, PCGF6, PCLO, PCNX4, PCOLCE2, PCP4, PCSK1, PCSK1N, PCSK2, PCYOX1L, PCYT1B, PDE11A, PDE1C, PDE2A, PDE3B, PDE6A, PDE6C, PDE8A, PDGFD, PDIA5, PDK3, PDLIM4, PDLIM7, PDZD4, PDZK1IP1, PDZRN3, PDZRN4, PECAM1, PEG3, PELI2, PELI3, PER2, PERM1, PEX5L, PFKM, PFN2, PGAP1, PGAP4, PGBD5, PGC, PGS1, PHACTR1, PHAX, PHC1, PHC2, PHF2, PHF20, PHF21A, PHF21B, PHIP, PHKA1, PHLDB2, PHTF1, PHYHIP, PHYHIPL, PI16, PIANP, PICK1, PIK3C2G, PIK3R1, PIK3R3, PIM2, PINLYP, PIP4K2A, PIP4K2B, PIP5K1C, PIRT, PITX2, PJA2, PKD2, PKDCC, PKHD1L1, PKIA, PKIB, PLA2G15, PLA2G2D, PLA2G2F, PLA2G4B, PLA2G7, PLB1, PLCB1, PLCB4, PLCH1, PLCL1, PLCXD3, PLD3, PLEKHA1, PLEKHB1, PLEKHG1, PLEKHG3, PLEKHH2, PLEKHM2, PLEKHM3, PLET1, PLK5, PLOD2, PLPPR2, PLS3, PLSCR3, PLSCR4, PLXNA3, PLXNB1, PLXNC1, PLXND1, PNCK, PNMA1, PNMA2, PNMA8A, PNMA8B, POC1B, PODXL2, POFUT3, POFUT4, POGLUT2, POLR2K, POMGNT1, POMGNT2, POMT2, POSTN, POU6F1, PPAT, PPFIBP1, PPIC, PPL, PPM1E, PPM1F, PPM1M, PPP1R14C, PPP1R15A, PPP1R26, PPP1R3F, PPP1R9A, PPP2R5B, PPP4R2, PPP4R4, PRAF2, PRAMEF12, PRDM16, PREX1, PRICKLE4, PRKACB, PRKAR1A, PRKAR1B, PRKAR2B, PRKN, PRKX, PRMT2, PRMT6, PRNP, PRODH2, PROS1, PROSER2, PROX1, PRPF40B, PRPS1, PRR12, PRR33, PRR36, PRR7, PRRC2B, PRRX2, PRSS50, PRUNE2, PSAT1, PSD, PSD2, PSD3, PSIP1, PTBP2, PTCH1, PTCH2, PTER, PTGER1, PTGER3, PTGS2, PTK7, PTOV1, PTPDC1, PTPN13, PTPN9, PTPRA, PTPRN, PTPRN2, PTPRS, PTPRT, PTPRU, PURG, PWWP2A, PWWP3B, PYCR2, PYY, PZP, QDPR, QPCT, QPCTL, QTRT1, RAB11FIP2, RAB12, RAB15, RAB23, RAB26, RAB27A, RAB2B, RAB31, RAB36, RAB37, RAB39B, RAB3A, RAB3B, RAB3C, RAB3D, RAB40B, RABEP1, RAC3, RAI2, RALGDS, RAMP2, RAMP3, RAP1B, RAP1GAP, RAP1GAP2, RAPGEF4, RASA4, RASAL1, RASAL2, RASD1, RASIP1, RASSF4, RBFOX2, RBFOX3, RBM18, RBM24, RBM4B, RBMX2, RBP1, RBP4, RBPMS, RCAN2, RCAN3, RCN1, RCN2, RCOR2, RDH12, REEP2, REEP5, REG4, RELT, REM2, RENBP, REPS1, RESP18, RET, RETREG1, REV1, REV3L, RFLNA, RFTN2, RFX2, RFX3, RFX6, RGCC, RGL1, RGL2, RGL3, RGS11, RGS17, RGS2, RGS20, RGS4, RGS8, RGS9, RHBDL3, RHD, RHOB, RHOBTB1, RHOV, RHPN1, RIC3, RIC8B, RIIAD1, RIMBP2, RIMKLA, RIMS2, RIN3, RIPOR1, RNASE4, RNF112, RNF130, RNF145, RNF157, RNF180, RNF214, RNF217, RNF39, RNF41, RNFT2, RO60, ROGDI, ROR1, ROR2, RPGR, RPGRIP1L, RPH3AL, RPP25, RPRD1A, RPRML, RPS6KL1, RRAD, RRAGB, RRM2B, RSPH1, RSPH9, RSPO4, RSU1, RTL4, RTL5, RTL6, RTN1, RTN2, RTN4, RUFY2, RUNDC1, RUNDC3A, RUNDC3B, RUNX1T1, RUSC2, RWDD2A, RXFP2, RYR3, S100A1, S100A13, S100A14, S100A6, S100PBP, SAC3D1, SACK1E, SALL2, SAMD10, SAMD11, SAMD14, SAMD15, SARM1, SAXO6, SBK1, SCAPER, SCARB1, SCG2, SCG3, SCG5, SCGN, SCMH1, SCN11A, SCN1B, SCN2A, SCN3A, SCN3B, SCN7A, SCN8A, SCN9A, SCPEP1, SCRN1, SCT, SCUBE1, SCUBE2, SDC2, SDC3, SDCCAG8, SDK1, SEC14L4, SEC14L5, SELENOM, SELENON, SEMA3C, SEMA3E, SEMA3F, SEMA3G, SEMA4C, SERINC1, SERPINA10, SERPINB12, SERPINB9, SERPINE1, SERPINF2, SERPING1, SERPINI1, SESN2, SETBP1, SETD7, SEZ6, SEZ6L2, SFI1, SFR1, SFRP5, SFXN2, SGCB, SGSM1, SGSM2, SGSM3, SGTB, SH2D3C, SH2D5, SH3BGR, SH3BP4, SH3KBP1, SH3PXD2A, SHC2, SHC4, SHF, SHISA2, SHISA4, SHISA6, SHISA9, SIDT1, SIMC1, SLC12A5, SLC13A4, SLC16A11, SLC16A2, SLC17A5, SLC18A1, SLC18A2, SLC22A15, SLC22A17, SLC22A3, SLC24A3, SLC25A14, SLC25A27, SLC25A29, SLC25A35, SLC25A4, SLC25A53, SLC26A4, SLC27A1, SLC27A3, SLC27A6, SLC29A1, SLC29A4, SLC31A2, SLC34A1, SLC35D3, SLC35E4, SLC35G2, SLC38A1, SLC38A11, SLC39A10, SLC39A13, SLC39A2, SLC39A6, SLC41A1, SLC43A1, SLC48A1, SLC4A3, SLC4A8, SLC66A2, SLC6A7, SLC7A4, SLC7A5, SLC7A6, SLC8A1, SLC8B1, SLC9A7, SLCO2A1, SLIT1, SMAD9, SMARCA1, SMARCA2, SMARCAL1, SMIM1, SMIM13, SMOC1, SMOX, SMPD1, SMS, SMYD3, SNAP25, SNAP47, SNAP91, SNAPC3, SNCAIP, SNED1, SNN, SNX10, SNX15, SNX30, SNX32, SNX8, SOBP, SOCS5, SORBS2, SORCS2, SOX12, SOX13, SOX4, SOX5, SP4, SPACA4, SPAG1, SPAG6, SPATA7, SPEF1, SPEG, SPHKAP, SPICE1, SPIRE1, SPOCK1, SPOCK2, SPON2, SPRED3, SPRY4, SPTB, SPTBN2, SPTBN4, SQLE, SRGAP1, SRGAP2, SRPK2, SRRM3, SSBP2, SSBP3, SSBP4, SSH2, SST, SSTR1, SSTR2, SSTR3, SSTR5, ST18, ST6GAL1, ST6GALNAC2, ST6GALNAC4, ST8SIA3, ST8SIA6, STAB2, STAC, STARD10, STARD13, STARD5, STARD6, STBD1, STC2, STEAP1, STEAP2, STIM2, STING1, STK32A, STK36, STK38L, STMN3, STON2, STOX1, STX1A, STX2, STXBP1, STXBP4, STXBP5L, SULF1, SULT4A1, SUOX, SUSD1, SV2A, SV2C, SVOP, SYBU, SYCE2, SYN1, SYN2, SYN3, SYNC, SYNDIG1L, SYNE1, SYNGAP1, SYNGR1, SYNPR, SYP, SYT1, SYT11, SYT13, SYT14, SYT16, SYT3, SYT5, SYT7, SYTL5, TAC1, TACC1, TAF1, TAF1B, TAF9B, TAMALIN, TANC2, TAPT1, TASOR, TAT, TBC1D16, TBC1D19, TBC1D30, TBC1D8, TBC1D9, TCAF1, TCEA2, TCEAL1, TCEAL5, TCEAL8, TCEAL9, TCF24, TCP11, TCP11L1, TCP11L2, TCTN1, TCTN2, TCTN3, TDO2, TDRKH, TDRP, TEAD1, TEAD2, TEAD4, TECPR1, TEKT2, TEKT4, TENM3, TENM4, TENT5C, TERB1, TESC, TET1, TEX36, TGFBR1, TGM3, TGM5, TGM7, TH, THBS3, THSD4, THTPA, TIMP2, TK2, TLE2, TLE6, TLR2, TLR5, TM4SF4, TMC3, TMED3, TMED6, TMED8, TMEFF1, TMEM101, TMEM106C, TMEM108, TMEM109, TMEM120B, TMEM121B, TMEM130, TMEM132A, TMEM132B, TMEM150C, TMEM151A, TMEM151B, TMEM158, TMEM163, TMEM169, TMEM176A, TMEM176B, TMEM178B, TMEM182, TMEM184B, TMEM184C, TMEM191C, TMEM198, TMEM200A, TMEM200B, TMEM229B, TMEM231, TMEM237, TMEM255A, TMEM38A, TMEM42, TMEM44, TMEM53, TMEM62, TMEM63C, TMEM67, TMEM8B, TMEM9, TMIE, TMIGD3, TMOD2, TMPRSS7, TMPRSS9, TMTC1, TMX4, TNFRSF11B, TNFRSF12A, TNFSF4, TNNC1, TNR, TNS2, TOR3A, TOX, TOX3, TPBG, TPD52L1, TPH1, TPM4, TPPP3, TPST1, TPST2, TRABD2B, TRANK1, TRERF1, TRIL, TRIM23, TRIM24, TRIM3, TRIM35, TRIM44, TRIM45, TRIM46, TRIM62, TRIM67, TRIM68, TRIM7, TRIM9, TRIO, TRIP6, TRIQK, TRMT6, TRNP1, TRO, TRPA1, TRPC1, TRPC4, TRPC5, TRPC7, TRPM2, TRPM8, TSHZ1, TSHZ2, TSPAN1, TSPAN12, TSPAN2, TSPAN33, TSPAN7, TSPAN9, TSPYL2, TSPYL4, TSPYL5, TSR3, TTBK1, TTBK2, TTC21B, TTC39A, TTC7B, TTC8, TTLL1, TTLL11, TTLL7, TTR, TTYH1, TTYH3, TUB, TUBA1A, TUBB2A, TUBB2B, TUBB3, TUBB4A, TUBG2, TULP2, TULP3, TULP4, TUSC3, TUT4, TWF2, TWSG1, TXLNA, TXNDC12, TXNDC5, UBE2E2, UBE2E3, UBE2O, UBL3, UBQLN2, UBR1, UBXN10, UBXN11, UCHL1, UCN3, UGT1A10, UHRF2, ULK1, ULK4, UMPS, UNC119, UNC13A, UNC13B, UNC5A, UNC79, UNC80, UPB1, UPF2, UPP2, USH2A, USP11, USP18, USP20, USP27X, USP31, USP35, USP51, UTP14C, VAMP2, VAMP4, VANGL2, VASH1, VASH2, VASN, VAV3, VCAN, VEZF1, VGF, VIM, VLDLR, VMA12, VMAC, VPS13C, VPS33B, VPS37D, VPS50, VSIG2, VSTM2A, VWA5B2, VWA7, VWF, WASF1, WDR19, WDR35, WDR47, WDR6, WDR90, WDR91, WDSUB1, WEE2, WFDC2, WFDC8, WFIKKN2, WHRN, WIF1, WIPI1, WNK3, WNK4, WNT3, WNT9A, WNT9B, XCR1, XKR7, XRCC4, XRCC5, YPEL3, ZBED5, ZBTB10, ZBTB16, ZBTB20, ZBTB4, ZBTB44, ZBTB7C, ZBTB8B, ZC2HC1A, ZC2HC1C, ZC3H12B, ZC3H12C, ZC3H7B, ZC3HAV1L, ZC4H2, ZCCHC12, ZCCHC18, ZCCHC2, ZCCHC3, ZDBF2, ZDHHC1, ZDHHC14, ZDHHC17, ZDHHC2, ZDHHC24, ZDHHC8, ZEB1, ZFAT, ZFHX2, ZFP14, ZFP2, ZFP28, ZFP30, ZFP37, ZFP62, ZFP82, ZFP90, ZFP92, ZFR2, ZIK1, ZKSCAN8, ZMYM2, ZMYM3, ZMYM4, ZMYND11, ZNF250, ZNF318, ZNF319, ZNF414, ZNF483, ZNF512B, ZNF568, ZNF638, ZNRF1, ZP2, ZSCAN2, ZWINT

Column: jciinsight-7-153045-s290.xlsx-Stem_and_progenitor_cells-Bmi1-GFP
Caption: Supplemental table 4
Genes (489): ABCA7, ABCC8, ACTN1, ADAMTS5, ADCY2, ADCY8, ADGB, ADGRD1, ADGRF5, ADGRL1, ADORA3, AFP, AGAP2, AGR3, AKNA, ALB, ALK, ALPL, AMBP, AMER2, AMIGO1, AMIGO2, ANXA5, ANXA6, AP3B2, APBA1, APBB1, APLP1, AQP9, ARMCX1, ARMCX4, ARSB, ASIC5, ASPH, ATP11A, ATP2A3, ATP6V0E2, ATP6V1B2, ATXN10, AVPR1B, B3GALT5, BACE1, BACE2, BAIAP3, BAMBI, BCAM, BEX2, BEX3, BNIP3, BRAF, BTBD17, BTBD3, C2CD4B, CACNA1A, CACNB2, CACNB3, CADPS, CAMK2B, CAMK2N1, CARTPT, CASR, CBFA2T3, CCDC148, CCDC170, CCDC3, CCDC92, CCK, CCNJ, CD164, CD177, CD22, CD24, CD300LF, CD44, CDH26, CDK14, CDK5R2, CDKN1A, CELA2A, CELF3, CELSR3, CEP170, CHD5, CHGA, CHGB, CLDN4, CLSTN2, CMTM3, CNKSR2, COL17A1, COL27A1, COL8A1, CPA1, CPB1, CPE, CPLX2, CPN1, CPNE8, CRMP1, CRP, CRYBA2, CWH43, CXXC5, DAPK1, DAPP1, DENND5A, DGKK, DIRAS2, DISP2, DLG2, DLK1, DMXL2, DNER, DOC2B, DOCK4, DPP6, DPYSL2, DUSP1, ECE1, EGFL6, EGR1, EGR3, EIF4E3, ELAVL3, ELOVL5, EMB, ENPP2, ENTPD3, EPHA7, ESYT1, ETNK1, ETV5, F12, F2, F5, FA2H, FABP5, FAM167A, FAM20C, FAM222A, FAM43A, FAT4, FAXC, FBXL16, FBXO21, FES, FEV, FFAR2, FLRT1, FMN2, FNDC1, FOXA1, FOXA2, FRMD4A, FRY, FSTL4, FUT2, FXYD3, FXYD6, FYB1, GABRB3, GATM, GCG, GCK, GDI1, GFI1B, GFRA1, GHRL, GIMAP8, GIP, GLIS3, GLP1R, GLUL, GNAI1, GNAO1, GNG2, GNG4, GNL3L, GPR153, GPR6, GPR75, GPRC5C, GPX3, GRIK3, GRIK4, GRM4, GRPR, GSDMA, GSE1, GXYLT2, HABP2, HCAR1, HCK, HCN4, HEPACAM2, HHEX, HID1, HIP1, HIVEP3, HMGCR, HS3ST2, HSPB1, HTR1D, HUNK, IAPP, ID2, IDS, IGFBP7, IKZF4, IL17RB, ILDR1, INA, INPP5J, INSM1, IQSEC1, IRS4, ITM2C, ITPR1, ITPR3, ITPRID2, JAG2, JPH4, KCNC1, KCNC3, KCNH3, KCNJ6, KCNK2, KCNT1, KCTD12, KIF12, KIF1A, KIF21A, KIF5C, KLB, KLHL29, KRT18, KRT7, LAMC1, LGALS3BP, LHFPL2, LIN7A, LINGO1, LRRN1, LTF, MADD, MAGED1, MAML3, MAN1C1, MAN2A2, MAP1A, MAP1B, MAP2, MAP6, MAPK4, MAPK8IP2, MARCKSL1, MASP1, MBD5, MBOAT4, MC4R, MCF2L, MCTP2, MFAP3L, MORN4, MRGPRE, MTCL1, MUC4, MYL7, MYLIP, NALF1, NAV1, NAV2, NBEA, NBEAL2, NCALD, NCAM2, NDRG1, NEFM, NEUROD1, NFASC, NFATC2, NID1, NIN, NISCH, NKX2-2, NLGN2, NOVA2, NPDC1, NPTX2, NR4A1, NR4A2, NRP1, NRXN1, NT5E, NTNG2, NTS, OCRL, OLFM1, ONECUT3, OXR1, OXTR, P3H4, PACS1, PADI2, PAM, PARM1, PARP1, PARP8, PARVB, PAX6, PCBP3, PCLO, PCSK1, PCSK2, PDE2A, PDE6A, PDZRN3, PEG3, PEX5L, PGC, PHF21B, PHLDB2, PIK3R5, PIM2, PIP4K2A, PIRT, PITX2, PKDCC, PKIA, PLA2G2F, PLCB2, PLCXD3, PLK5, PLXNB1, PNLIP, PNMA8B, PPFIBP1, PRKACB, PRKAR1A, PRKCB, PRKCQ, PRNP, PRODH2, PROX1, PRRX2, PRSS2, PTGER3, PTPRN2, PTPRS, PYY, PZP, QPCT, RAB36, RAC2, RAP1B, RASAL2, RBFOX3, RCAN3, RCN1, REG4, RET, RFX6, RGL1, RGS13, RGS2, RGS4, RIMBP2, RIMS2, RNF145, RNF39, RPH3AL, RPP25, RPS6KA2, RSPO4, RTL5, RTL6, RTN1, RTN4R, RUNDC3A, RUSC2, S100PBP, SAMD14, SAMD4A, SARM1, SCARB1, SCG2, SCG3, SCG5, SCGN, SCN3B, SCT, SERPINE2, SERPINF2, SERPING1, SETBP1, SEZ6, SEZ6L, SGTB, SH2D7, SH3BP4, SH3PXD2A, SHISA2, SHISA9, SLC18A1, SLC22A17, SLC25A35, SLC29A1, SLC34A1, SLC38A11, SLC4A8, SLC6A7, SLC8A1, SLCO2A1, SLIT1, SLIT3, SNAP25, SNED1, SOBP, SORBS2, SORCS2, SOX4, SPHKAP, SPIB, SPRED3, SPTBN2, SRRM3, SSTR1, SSTR3, SSTR5, ST18, ST8SIA3, STAB2, STRIP2, STXBP1, STXBP5, SUOX, SV2C, SYT11, SYT13, SYT5, SYT7, TACC1, TBC1D8, TBC1D9, TEAD1, TGFBR3, THSD4, TM4SF4, TMED8, TMEM108, TMEM132B, TMEM176A, TMEM176B, TMEM200A, TMOD2, TMPRSS6, TNFRSF11B, TNFRSF21, TPBG, TPH1, TRERF1, TRIL, TRIM62, TRIM67, TRPA1, TRPM2, TRPM5, TSHZ2, TSPAN1, TUB, TUBB3, UBQLN2, UCN3, UNC5A, UPP2, VASH1, VGF, VWA5B2, VWA7, WDR6, WNK4, XKR6, ZBTB10, ZBTB16, ZBTB20, ZBTB4, ZC3H7B, ZDHHC8, ZFHX2

Column: jciinsight-7-153045-s290.xlsx-Stem_and_progenitor_cells-mTert-GFP
Caption: Supplemental table 4
Genes (66): ABCC8, ADGRD1, ADGRF5, AFP, ALPL, AMBP, AMIGO2, APLP1, CACNA1A, CACNA1H, CCK, CELF3, CHGA, CHGB, CLDN4, CNR1, COL6A5, CPE, DISP2, DUOX2, EMB, FAM167A, GCK, GFRA1, GFRA3, GHRL, GIP, GNG4, GPX3, KIF12, LAMA3, LHFPL2, MAP1B, NEUROD1, NPTX2, NRP1, NT5E, NTS, PAM, PCSK1, PEG3, PMP22, PRNP, PTPRN, PTPRN2, PZP, RASAL2, REG4, RFX6, RIMBP2, SCG2, SCN3A, SERPINF2, SHISA9, SLC28A2, SLC8A1, SLCO2A1, SNAP25, SPHKAP, SST, SYT13, TMEM151B, TMOD2, TPBG, TRPA1, TRPM2

Column: jciinsight-7-153045-s290.xlsx-Stem_and_progenitor_cells-FVRLow
Caption: Supplemental table 4
Genes (628): ABCA5, ABCB9, ABCC1, ABCC8, ABI2, ACADSB, ACHE, ACOT12, ACSL4, ACSL6, ACVR1C, ADCY2, ADGRD1, ADGRF5, ADGRG1, ADGRG4, ADGRG5, ADGRL1, ADORA2A, ADORA3, ADPRM, AFF4, AFP, AGR3, AGTPBP1, AIM2, AKNA, ALB, AMBP, AMFR, AMIGO1, AMIGO2, ANG, ANGPT4, ANK3, ANKRD44, ANKRD55, ANTXR2, ANXA5, ANXA6, APLP1, APPL1, APPL2, ARHGAP45, ARHGAP9, ARHGDIB, ARHGEF6, ARL10, ARL3, ARMCX3, ASAP1, ASIC5, ASPH, ATOSA, ATP11A, ATP2B4, ATP6V0E2, ATP6V1B2, ATP8A2, BACE1, BAIAP3, BAMBI, BBOF1, BCAM, BCL2, BCO1, BEX2, BEX3, BHLHA15, BICD1, BRAF, BTBD3, BTG2, C1QA, C1QB, CACNA1A, CACNA1C, CACNA1H, CACNA2D1, CACNB3, CADPS, CAMK2B, CAMK2N1, CAPSL, CCDC68, CCK, CCPG1, CD101, CD200, CD200R1, CD200R1L, CD24, CD244, CD27, CD3E, CD3G, CD44, CD69, CD7, CD8A, CD96, CDC42EP3, CDC42SE2, CDK14, CDKN1A, CDKN1C, CELF2, CELF3, CEP170, CERKL, CHD7, CHGA, CHGB, CHN2, CHRM4, CHST12, CHSY1, CITED2, CLCF1, CLCN5, CLDN4, CLK1, CLNK, CLPS, CNOT6L, CNTRL, COL8A1, CPE, CPLX1, CPLX2, CPQ, CRACR2A, CRYBA2, CTSA, CTSF, CTSL, CTSO, CTSW, CXCR6, CXXC5, CYP4B1, CYRIB, CYSLTR2, CYTH4, CYTIP, DACH1, DAPK1, DDC, DDX17, DDX5, DEFA5, DENND4A, DISP2, DLG4, DNAJA4, DNAJB9, DNAJC18, DNER, DOCK10, DOCK4, DOCK6, DTD1, DTX3, DUSP10, DUSP18, DUSP2, DUSP6, ECE1, EGR2, EID1, EIF4E3, ELL2, EMB, EML1, ENPP2, ENPP5, ENTPD1, ENTPD3, ERN1, ERRFI1, ESYT1, ETS1, ETV1, ETV5, FABP3, FABP5, FAM174B, FAM216A, FASLG, FCER1G, FFAR1, FFAR2, FFAR3, FGF14, FGL2, FKBP1B, FLOT2, FLT3LG, FMO1, FMO2, FNBP1, FNDC3A, FOSB, FRMD6, FRYL, FSTL4, FXYD3, FXYD6, GABARAPL1, GABRB3, GAST, GATM, GBP4, GBP6, GCG, GCH1, GCK, GDAP1L1, GFRA3, GHR, GHRL, GIMAP1, GIMAP4, GIMAP5, GIMAP6, GIMAP7, GIP, GLIS3, GLP1R, GNAI1, GNAO1, GNAZ, GNG4, GNPDA2, GOLIM4, GOLM2, GPCPD1, GPER1, GPR119, GPR171, GPR18, GPR34, GPR6, GPRC5A, GPX3, GRAMD1A, GRAMD1B, GRINA, GRK3, GSAP, GSDMA, GSE1, GSTK1, GSTT1, GTF2E2, GZMB, HABP2, HAP1, HCN4, HECA, HECTD2, HEPACAM2, HERPUD1, HID1, HK2, HMGN3, HOOK3, HPGDS, HSF2, HSPA4L, HUNK, IAPP, ICA1, ID2, IDS, IFIT3, IFNAR2, IFT57, IKZF2, IKZF3, IL12RB2, IL17RE, IL22RA2, IL2RB, IMPACT, INPP5D, INSIG2, INSM1, INTS6L, IPCEF1, IRS1, ISG20, ISL1, ITGA1, ITGA4, ITGA9, ITGAE, ITGAV, ITGAX, ITGB2, ITIH5, ITK, ITLN1, ITM2C, ITPR1, JAK1, JAZF1, KCNAB3, KCNB2, KCNH6, KCNJ3, KCNMA1, KCTD12, KDM5A, KDM7A, KIF1A, KIF21A, KIT, KLB, KLF12, KLHL32, KLHL42, KLHL7, LAG3, LBH, LCP1, LCP2, LDLRAD3, LHFPL2, LHX1, LITAF, LMX1A, LRP11, LTF, MAGED1, MAGED2, MAGEH1, MAP1B, MAP2, MAPK4, MAPK8IP2, MAPK8IP3, MAPRE3, MARVELD1, MAST3, MBOAT2, MCAM, MCTP2, MEGF9, MFSD6, MGLL, MIER3, MMP7, MRAS, MTA3, MYCBP2, MYL7, MYT1, NAV1, NBEA, NBEAL2, NCAM2, NEDD9, NEFM, NETO1, NEUROD1, NFASC, NISCH, NKX2-2, NLRC5, NR1I4, NR4A2, NRP1, NRXN2, NT5E, NTN4, NTS, NUB1, NUCB2, NUDT15, NUPR1, OLFM1, OSBPL3, OTULINL, OXR1, P2RY10, PAM, PAPOLG, PAPPA2, PAPSS1, PARM1, PARP1, PARP8, PAX4, PAX6, PBRM1, PCLO, PCP4, PCP4L1, PCSK1, PCYT1B, PDE1C, PDE3B, PDE8A, PDK3, PDK4, PEG3, PEX5L, PGC, PGLYRP2, PHF1, PHF2, PHF8, PHLDA1, PHLDB2, PIK3CD, PIM2, PITPNC1, PKDCC, PLA2G2A, PLA2G2D, PLA2G2F, PLA2G7, PLCB4, PLCXD3, PLEK, PLEKHA1, PLEKHG1, PLXNC1, PNLIPRP2, PPAT, PRDM1, PRKACB, PRKCE, PRKCH, PRMT2, PRNP, PRODH2, PROX1, PRUNE2, PRXL2A, PSTPIP1, PTGER3, PTPN22, PTPN5, PTPN6, PTPN9, PTPRC, PTPRN, PTPRN2, PYGL, PYY, PZP, RAB30, RAB37, RAB3B, RAB3C, RAB3GAP2, RAI2, RAP1B, RAP1GAP2, RASAL2, RASAL3, RASD1, RASGRF1, RASGRP1, RBMS1, RBP1, RBP4, RCN1, RCSD1, REG4, RESP18, RET, REV3L, RFX3, RFX6, RGS1, RGS2, RGS4, RGS7, RIIAD1, RIMBP2, RIMS2, RINL, RNASE1, RNF145, RNF19A, RNF217, RNF32, ROGDI, RPH3AL, RPP25, RTN2, RTP4, RUNDC3A, RUNX1T1, RUNX3, S100A1, S100PBP, S1PR3, SAMD14, SAMD5, SAMD9L, SARAF, SCAI, SCARB1, SCG2, SCG3, SCG5, SCGN, SCN3A, SCT, SDCCAG8, SELENOP, SERINC1, SEZ6L2, SGTB, SH3KBP1, SIDT1, SIPA1, SLA2, SLAMF7, SLC18A1, SLC18A2, SLC25A35, SLC25A4, SLC29A1, SLC29A4, SLC35G2, SLC36A1, SLC38A11, SLC48A1, SLC8A1, SLC9A9, SLCO2A1, SMARCA1, SMPD1, SNAP25, SORBS1, SOWAHC, SP4, SPHKAP, SPOCK2, SRGN, SRPK2, SSBP2, SST, SSTR5, ST18, ST8SIA3, ST8SIA4, STAT4, STK39, STXBP1, STXBP5L, SV2C, SYN2, SYP, SYT11, SYT13, SYT7, TAC1, TACC1, TAF1, TAF9B, TBC1D9, TCEAL8, TCEAL9, TENT5C, TH, THBS1, TIGIT, TLE6, TM4SF4, TMED6, TMED8, TMEM127, TMEM53, TNFAIP3, TNFRSF21, TNNC1, TOX, TPBG, TPH1, TPST1, TRAF5, TRAT1, TRIM35, TRIM44, TRIM62, TRPA1, TRPC1, TRPC7, TRPM2, TSC22D1, TSHZ1, TSPAN1, TTC7B, TTC8, TTLL7, TTYH1, TUBA1A, TUSC3, TXK, TYROBP, UBR1, UCN3, UFSP1, UNC13A, UNC5A, UNC79, UNC80, UPB1, USP18, VAMP2, VEGFA, VGF, VIM, VPS33B, VWA5B2, WDR47, WDR6, WIPF1, WNT3, ZBTB20, ZBTB4, ZFP92

Column: jciinsight-7-153045-s290.xlsx-Stem_and_progenitor_cells-Rbpj-DBZ_Sec-Pro
Caption: Supplemental table 4
Genes (97): ABHD1, AGR2, ANG, ASIC5, ASPH, ATOH1, BACE2, C1GALT1C1, CADPS, CD200, CHGA, CHGB, CIB2, CRACR2B, CREB3L1, CYP1A1, DDX60, DLL4, DNAJC12, ERN2, FAM174B, FCGBP, FFAR2, FGD2, FGFR2, FGFRL1, FKBP9, FOXA1, FOXA2, FOXA3, FXYD3, G0S2, GALNT7, GCG, GFI1, GFRA3, GHRL, GIP, HGFAC, HPD, ICA1, IDO1, IFIT1, INSM1, ISL1, KCTD14, LATS1, MMP20, MYOF, NEFM, NEUROD1, NEUROG3, NKX2-2, NUCB2, OLFM1, P2RX4, PCSK1, PDE2A, PDLIM7, PDZRN3, PLA2G10, PLA2G2A, PRNP, PSAT1, QSOX1, RAB27B, RAMP1, RAP1GAP, RAPGEF3, RBP4, RCN1, RESP18, RGS2, RNASE1, RNASE4, S100A6, SCG2, SCG5, SERPINI1, SLC12A8, SLC23A1, SLC35A1, SNAP25, SPATS2L, SPDEF, SPINK4, SST, SYTL2, SYTL4, TAC1, TBC1D8, TFF3, TMEM87A, TNFAIP8, TPH1, TPSG1, VLDLR
